Paper: PMC11054587
Gene lists read by software from the paper's tables and supplementary files (Rummagene). Names were converted to human gene symbols, whatever the organism studied; row order is not kept.

Column: toxics-12-00301.nxml-Table_1-Gene
Genes (5): BCL2, RIPK3, LCN2, MLKL, RIPK1
